Paper: PMC11490570
Gene lists read by software from the paper's tables and supplementary files (Rummagene). Names were converted to human gene symbols, whatever the organism studied; row order is not kept.

Column: 41467_2024_53233_MOESM1_ESM.pdf-1-Unnamed_0
Genes (19): CLU, CNMD, COL2A1, COL9A3, CYTL1, HMGA1, KCNMA1, MIA, MMP3, RBP4, RPL21, RPL4, RPLP0, RPS2, S100A1, S100A10, SAT1, SERPINE2, TNFRSF11B

Column: 41467_2024_53233_MOESM1_ESM.pdf-1-Unnamed_1
Genes (20): CCN1, CHAD, CHCHD2, CLMP, COL11A2, COMP, EEF1B2, FBXO2, IL33R, ITM2A, PCOLCE2, PDLIM4, PDPN, RAN, RPS26, S100A16, S100B, SH3BGRL3, TNFRSF12A, WFDC3

Column: 41467_2024_53233_MOESM1_ESM.pdf-1-Unnamed_2
Genes (10): COL9A1, EMP3, ENO1, FABP5, G0S2, HMOX1, MRPS6, S100A13, SPINT2, TM4SF1
